Paper: PMC4492470
Gene lists read by software from the paper's tables and supplementary files (Rummagene). Names were converted to human gene symbols, whatever the organism studied; row order is not kept.

Column: NIHMS635519-supplement-supp_table_6.xlsx-Table-Supplemental_Table_6_T-ALL_superenhancer-associated_Silvestrol_targets
Caption: factors like NOTCH1, MYC, MYB, ETS1 and others (Figure 5c, Extended Data Fig. 7c, **Suppl. Table 6**)  Supplemental Table 6) T-ALL super-enhancer associated Silvestrol targetsOverlap of TE down or rDiff genes with reported super-enhancer associated genes in the T-ALL cell lines DND41, JURKAT, or RPMI-840234. ‘+’ indicates presence of one or more 12-mers, 9-mers, or predicted G-quadruplexes in the 5′UTR
Genes (108): ADAM10, ARHGDIB, ARHGEF7, ARPP21, ATP2B4, ATP6V0D1, B3GNT2, BCL2, BCL2L1, BNIP2, CCND3, CCR9, CD40LG, CD82, CD96, CDK6, CELF2, CHST11, CISH, CMTM6, CTCF, CYFIP2, CYRIB, DGKA, DHCR7, DTX1, ELF1, ETS1, FAT1, FLI1, FUT8, GAB2, GATA3, GRK2, GTPBP4, H1-5, H2AC17, HJURP, ID3, IGF2R, IGFBP2, IKZF2, INSIG1, IRF2BP2, IRF2BPL, ITGA4, ITPR2, KDM2B, LCP1, LCP2, LEF1, LGALS3BP, LRP12, MACF1, MBNL1, MYB, MYO18B, NCAPG2, NCOR2, NCR2, NDFIP1, NMD3, NOAZFP, NOTCH1, NUP210, PALM2AKAP2, PDE7A, PELI2, PELO, PHF19, PIK3C2B, PIK3R1, PPP4R3A, PSAP, PTGER4, PTP4A2, PTPRC, RAD21, RALY, RASSF5, RB1, RNASEH2B, RPS23, RUNX1, SEMA4D, SERPINB1, SH2D1A, SH3TC1, SHISA2, SKA3, SLC39A3, SMARCAD1, SOX4, SPTBN1, STAM, STIM1, TAB2, TCF12, TFDP2, TRAPPC9, TRIM2, TRIM33, UGP2, URB2, USP20, USP47, WDR1, ZC3HAV1

Column: NIHMS635519-supplement-supp_table_4.xlsx-Table-Unnamed_1
Caption: and related but shorter 9-mer motifs among the 220 TE down genes (Figure 3f/g, **Suppl. Table 4a/b**)  Supplemental Table 4) Sequence motifs and G-quadruplexesa–b) Complete lists of TE Down genes that harbour the 12-mer (a) or 9-mer (b) in their 5′UTRs; c–d) Complete lists of rDiff genes that harbour the 12-mer (c) or 9-mer (d) in their 5′UTRs; Prevalence of the TE Down 12-mer motif; e) TE Down genes with one or more predicted G-quadruplex structures; f) rDiff genes with one or more predicted G-quadruplex structures; g–h) Overlap of TE Down 12-mer motif (g) or 9-mer motif (h) with predicted G-quadruplexes. i–j) Overlap of rDiff 12-mer motif (i) or 9-mer motif (j) with predicted G-quadruplexes; k) Nucleotide-level depiction of the overlap between 9-mer motifs and G-quadruplexes. The motif is located at the positions marked X in the sequence. The middle row shows the structure. + represents that it is part of a G-quadruplex,) (represents a bond with another nucleotide
Genes (482): AARD, ABCA7, ABCC1, ACADVL, ACSL3, ACTG1, ACTN4, ADAM10, ADAM17, AFF4, AFTPH, AGTPBP1, AKT2, ANAPC5, ANKRD11, ANKRD17, ANP32E, AP1G1, AP3B1, AP5M1, ARHGEF7, ARID1A, ARMC6, ARPC2, ASAH2B, ASB1, ASPM, ATF7IP, ATP11B, ATP13A3, ATP2B4, ATP6V0A2, ATP6V1D, B3GNT2, BAZ1B, BCL11B, BCL2, BCL2L1, BCR, BLMH, BOD1L1, BRAP, BRPF1, BTG1, C6orf62, CAB39, CABIN1, CAD, CAMK2D, CARM1, CARS1, CCDC9, CCNI, CD2AP, CD320, CD81, CD82, CDC123, CDC25B, CDC37, CDC42SE2, CDC45, CDC73, CDCA2, CDIPT, CDKN2D, CENPI, CERK, CERS2, CERS6, CFLAR, CHAF1A, CHD4, CHIC2, CHMP2A, CHRAC1, CHST10, CHST11, CKAP5, CMAS, CNOT11, CNOT8, CNOT9, COPB2, CPNE1, CPSF4, CTBP1, CTR9, CUL1, CUL3, CYBA, CYFIP2, CYRIB, DAZAP1, DBR1, DCLRE1A, DCP2, DDA1, DDI2, DDX42, DDX46, DDX6, DECR1, DELE1, DGCR8, DHCR24, DHX38, DIAPH1, DICER1, DIDO1, DNAJC1, DNAJC10, DNM2, DNMT1, DOCK10, DPP8, DPP9, DXO, DYNLL2, DYRK1A, DYRK3, E2F2, ECD, EGR1, EHBP1L1, EIF1AX, EIF4G1, EIF4G2, EMC8, EP300, EPN1, ERBIN, ERCC6L2, ERO1A, ETS1, EXOC3, EXT1, FAM199X, FAM219A, FAM53C, FANCD2, FANCG, FANCI, FBXO11, FBXO44, FBXO7, FEM1B, FGD5, FKRP, FLI1, FLII, FLNB, FOXJ2, FUBP3, FUT8, FXR1, GAA, GABARAPL1, GARIN5A, GATA3, GATAD2A, GEMIN4, GGNBP2, GIPC1, GLS, GMPS, GNAS, GNB1, GNB3, GORASP2, GPSM3, GRAP, GRHPR, GRK2, GTF2A1, GTF2F1, GTF3C3, GTF3C4, GYG2, HAPSTR1, HDAC4, HDDC2, HDGFL3, HIPK1, HNRNPD, HNRNPLL, HUWE1, IFI30, IGF2R, IKBKB, INSIG1, INTS10, ITPR1, KDM3A, KDM3B, KHSRP, KIDINS220, KIF14, KIF15, KIF2A, KLHL15, KPNB1, LARS2, LCMT1, LDB1, LEF1, LIG1, LMNB2, LRP12, LSM14A, LTV1, MAD1L1, MAN1A1, MAP3K2, MAPKAPK2, MAZ, MBNL1, MBTPS1, MCM4, MCM8, MCMBP, MDM2, ME2, MED1, MED13, MED13L, MGAT5, MGRN1, MICALL2, MIDN, MKI67, MKRN2, MRM3, MRPL28, MSL2, MTA2, MUS81, MYC, MYO9A, NAA15, NACC1, NANS, NBEAL2, NCOA6, NCOR1, NCR2, NDFIP1, NDUFC2, NEDD1, NEK9, NF2, NFAT5, NFE2L1, NFKBIB, NHERF1, NIPBL, NLN, NLRC5, NOCT, NOL10, NONO, NOP58, NR1H3, NR3C1, NRDC, NRF1, NSD2, NUCLEOLIN, NUMB, NUP153, NUP98, OGFR, OSBPL5, OSGEP, PABPC1, PABPC4, PAFAH1B1, PAFAH1B2, PAIP2, PAK4, PANX1, PARP9, PATZ1, PCF11, PCM1, PCNA, PDE7A, PDIA6, PELI2, PELO, PES1, PHF19, PHF3, PI4K2B, PIAS1, PIK3C2B, PIK3CD, PIKFYVE, PITPNA, PKD1, PKM, PLCG1, PLEC, PLEKHG4, PLEKHJ1, PNPO, POGZ, POLD2, POLR2A, PPP1R13L, PPP2CB, PPP3CC, PPP4R3A, PPP6R1, PRKCSH, PRKD2, PRPF8, PRRC2A, PSEN1, PSME2, PSME3, PSME3IP1, PTGER4, PTGES2, PTP4A2, PTPN1, PUS7L, PYGB, QKI, R3HCC1L, R3HDM2, RAB10, RAB11B, RAB35, RAD23A, RAD50, RAF1, RALY, RANGAP1, RAP1GDS1, RASSF5, RB1, RBBP6, RCN2, REEP4, REST, RFXANK, RIF1, RING1, RMND5A, RNASEH2B, RNF19A, RNF20, RNF4, RNLS, RPL23, RPL6, RPS12, RPS21, RPS23, RPS3, RUNX1, SCAF11, SCARB1, SENP2, SETD1A, SHISA2, SLC16A10, SLC25A22, SLC35B2, SLC35B3, SLC38A1, SLC38A5, SLC39A1, SLC39A3, SLC71A1, SLK, SMARCA4, SMARCC2, SMC2, SMCHD1, SMCR8, SMG5, SMG7, SNRNP70, SNRPA, SNRPD2, SPTAN1, SREBF1, SREBF2, SRRM2, SRRT, SRSF6, STAG1, STAG2, STAT6, STIM1, STK25, STK26, STRBP, STRN4, STX2, SUN2, SUPT6H, SYMPK, SYNCRIP, SYNE2, TAB2, TACC3, TAF6, TALDO1, TAOK3, TASOR2, TBC1D10B, TBC1D24, TBCD, TCF12, TCF19, TCF3, TFDP2, TGFB1, TIMM13, TIMP1, TLE3, TLE4, TLN1, TM7SF3, TMEM126A, TMEM147, TMEM164, TMEM184C, TMEM248, TMX4, TNFRSF8, TNKS2, TNPO1, TNPO3, TNRC6B, TOP2B, TOR1AIP2, TP53BP2, TPX2, TRIM11, TRIM2, TRIM27, TRIM28, TRIM33, TRIP12, TTC19, TUBB, TUBB4B, TUBGCP4, UBALD2, UBE2D3, UBE2G1, UBE2O, UBR5, UCKL1, UGP2, UPF1, URB2, USP1, USP20, USP36, UTP20, VPS26B, VPS4A, VPS9D1, WDR33, WDR6, WNK1, XRCC3, YME1L1, ZC3HAV1, ZMIZ1, ZNF320, ZNF367, ZNF451, ZNF48, ZNF512B, ZNF664, ZNF800
